Paper: PMC8037234
Source: Rummagene, which extracts columns of genes from supplementary tables. Genes are given as human symbols even where the study used another organism, and not in the table's order.

Column: ijms-22-03440.nxml--Target
Caption: of E2s by binding to the active site, allosteric site, or protein interaction site (**Table 2**)  Inhibitors and miRNAs targeting E2sUBE2D3UBE2DUBE2G2UBE2BUBE2R1UBE2IUBE2NUBE2SUBE2TUBE2C
Genes (8): CDC34, UBE2B, UBE2D3, UBE2G2, UBE2I, UBE2N, UBE2S, UBE2T
